Gene lists read by software from the paper's tables and supplementary files (Rummagene). Names were converted to human gene symbols, whatever the organism studied; row order is not kept.

Genes (1522): PDE3A, PHYH, SLC12A2, CYP24A1, LRP5, UGGT2, MID1, CDCA7L, GTF2IRD2B, RABL3, MIA2, KCNJ16, EPB41L4B, MBNL2, RBFOX2, PTTG1IP, SHTN1, DCLK2, HLA-DMB, CXCL8, SLC20A1, MBOAT4, MITD1, OS9, CXCL11, MBTPS2, EMC10, KIF15, VCAN, FLRT3, AHNAK2, DDB2, FSCN1, LIG3, IBTK, ZCCHC2, COQ10B, AASDH, ADAMTS9, ABCC3, DHTKD1, PAQR5, BMP2K, FNDC3A, SLC38A10, ANGEL1, ARPC2, PPME1, MAP3K8, CD274, KAT2B, NIBAN1, BAX, ENPP1, FAM20B, PSMD14, F8A2, NFKBIA, PCMTD2, ADGRG6, ADK, ACSS2, KNTC1, CEACAM6, ENTPD5, OLR1, CAB39, TET1, RRS1, CHRNA7, ASAP1, DECR1, TMEM109, CDR2, FYCO1, PDLIM5, SSH1, NSMCE4A, NR5A2, ANAPC5, SPPL2A, ZFP36L1, ZNF623, ARRDC3, GIN1, AHR, ANTXR2, PCM1, MAN1B1, GPR141, DNAI3, MEIS2, EXOC6, SNX13, CD99L2, CCDC6, BTBD2, GABRE, CNNM4, ADD2, SLC9A8, IFT122, PDGFC, FKBP10, SCLT1, USB1, BIRC3, PLCXD3, ERN1, DCP1B, AJUBA, ATF3, UBR7, PDE8A, SHISA5, EDA2R, SLC30A1, EIF5, RNF167, BMPER, TTI1, TPM1, GSPT1, MYO1D, MMGT1, KIF18A, PHACTR2, TIMELESS, TBC1D2, IFNL3, RTTN, ATP9A, HMOX1, PLIN2, STK26, LPCAT1, HGF, PPM1D, OTUB2, PLXND1, GPRIN3, SOAT2, HM13, PCMTD1, CLMN, EMP1, UGT1A1, EMP2, RASSF9, NKAP, PLD5, SUMF2, PPP2R2A, ANKH, POF1B, CITED4, MXRA7, MYD88, BRIP1, ANXA4, EPB41L2, P4HB, STK17A, TMX4, ARAP2, NSF, MYDGF, S100A3, ABCC2, ACLY, DFFA, LRCH1, STAT2, SPTSSA, NEFL, ALDH2, ALDH1A1, CCDC117, NOSTRIN, STEAP1, BMP5, TPM4, TTC6, GTF2I, KIAA1549L, LRRK2, TRIP12, CYLD, PHLDA1, INSIG1, NUDT12, CMIP, TAOK3, VTN, APOH, MGLL, TM4SF20, EGFR, ARHGEF9, STEAP2, SWAP70, SLC9A2, ACER2, APOL6, ANAPC16, MCTP1, ASIC1, METTL8, RPE, CTPS2, FGA, FMN2, SIRT1, ZBED2, FAM135A, TMEM87B, DIP2B, TMEM171, SERINC5, ARL4C, AMD1, EEIG1, SLC39A8, N4BP1, ENTPD4, ITGB4, FKBP9, AVIL, SLPI, CXCL5, CCDC82, RIN2, EFR3B, AREG, EBAG9, SULF2, SOAT1, MAP4K4, NCAPD2, AMOTL1, ISCU, SH2D4A, P3H1, AHNAK, MARCKS, BTG2, SKIL, ATF6, ARHGAP12, FAT4, ATR, PMAIP1, TMEM47, DPYD, ARL2, CPS1, PLOD1, APOBEC3F, ABCD3, ARHGAP21, H2AZ2, MEST, SH3BP4, ARHGAP18, CCDC198, PLXNA2, DCAF16, IL15, CEACAM1, TWIST1, RHOT1, CHAC2, CD70, SLC33A1, IFT74, BMAL2, DKK1, SLFN13, LTA4H, PTPRA, NOMO2, SLC22A3, SERPINE2, SRPK2, BLOC1S2, TXNDC5, ABCG2, BPNT2, SRR, HNRNPH2, NUAK2, C12orf75, HSD17B11, DOCK4, LDLR, LYPD1, GUCY1A2, CLOCK, TTC33, PARP2, CHAC1, PTPN13, SMARCC1, BARD1, RRAS2, ANKRD22, SERPINB8, ELOVL7, IDH1, TRPA1, SOCS5, SPTBN1, GPR37, DEPTOR, NUDT2, PRKDC, PHLDA3, LPCAT3, TM4SF19, ZNF134, C17orf75, KSR1, UBR2, PTBP3, TULP3, ALPK1, LRRC37A3, PLCL2, ZNF675, PDE4B, NIPSNAP2, ERBB2, EFHD2, PTPRK, CFAP206, NOMO1, FGL1, CORO1C, RGL1, CTSO, STK39, ATP4A, CRY1, ETS2, TMEM62, PTPN14, MLPH, DAG1, STRADA, DNAJB11, FAT1, AK5, TXNDC15, GGH, TRANK1, MANSC1, PHLPP1, NSMCE2, SMIM14, RELL1, FXYD5, SLC27A2, SESTD1, MRPL24, ATF6B, CNKSR2, DCLK1, BMPR1A, RPS27L, ITGA3, COTL1, POLA2, LAMB1, COL4A1, GALC, NEIL3, DDOST, PPP1R15B, RAB9A, NRXN3, SPG11, SEL1L, HS6ST2, ZYG11B, FBN2, CSTPP1, BTN3A1, TTC19, MTRF1L, KIF1B, NDUFB3, LACTB, FEZ2, AEN, IFNL2, SESN1, STEAP3, LRRC8D, GPR135, CNN3, MBNL1, ETV4, AGPS, CIT, ARMCX6, SNTB1, BAMBI, EMC1, MRE11, XAGE1A, NALF1, PLSCR4, ADAM10, POFUT1, TMEM179B, STAT6, CENPI, ROBO1, SSBP2, NEK9, SLC9A7, RNF122, SND1, R3HDM2, AGA, JADE1, SSB, EFEMP1, ALG9, DUSP1, DUSP16, MARCHF7, GCC2, CELF2, LGR4, ANTXR1, PPIG, GJA1, TAF15, TLK1, OCLN, ERLIN1, LHFPL6, TOR3A, WDR43, LGALS9C, EHF, HUWE1, MUC5B, STX17, PLPP1, NCOA1, BSCL2, SYCP2, NR4A1, EZH1, CFD, CXCL10, IFITM1, SLITRK6, MIA3, CCNG1, LMAN2, PPEF1, CSGALNACT1, NT5C3A, SETDB1, SIDT1, PRKCSH, NUCLEOLIN, CCPG1, PTGS2, PLPP2, PLAUR, WDR75, ATRX, IGFBP3, SRPX2, IL6, ARB2A, PLAU, TOX, SIK3, LPCAT2, TSG101, ANKRD36C, PGAP3, TANC1, APBB1IP, RPF1, SLC7A2, COCH, ZNF146, CA11, CEMIP, ARHGAP29, STAMBPL1, MANBA, TCF7L2, BABAM1, MARK1, IGFBP1, ZNF319, H3-3A, CHRFAM7A, DHRS3, PI4K2B, ADGRL1, RIF1, ANKRD27, SCAPER, SRPX, ULBP3, LAMA3, CA8, DPH5, LGALS9B, COL4A2, PKP4, SYNE1, CTTNBP2, JADE2, MITF, CWC22, TSPAN13, NEK6, PLEKHA2, CHURC1, PUS7, CTSZ, MYBL1, CYB5A, DLD, CUL3, SOX2, HERC5, PLCG2, PET117, AKR1A1, DARS2, CDH6, TMEM259, ADGRG2, CLU, NETO2, EPHB2, ATP1B3, CD38, KDM3A, ATM, LIN7A, IFIH1, PIGK, STARD4, TLR3, CD109, SCN9A, STX16, SAR1A, POLH, OAS3, CCDC88A, ARHGAP32, FBXO22, PCDH9, HNRNPUL2, TMC5, COPS8, ETV3, TTC17, NEDD4, CGAS, OGFRL1, CDK5RAP3, CA5B, PFKFB3, MKLN1, MOSPD1, C1RL, F2RL2, NOX1, IFITM2, GAREM1, S100PBP, ETV6, CTSA, CLTRN, TCTN3, XBP1, IGSF10, HEATR5A, MAP3K12, DCDC2, FA2H, USE1, RGS2, CACNA2D1, WDR7, WDR47, ZNF608, SLC2A3, LSM4, BDNF, TRMT2B, ITSN2, SLC7A7, PIR, LPP, SSR2, TCP11L2, PROS1, TPCN1, NCOA7, GALNT7, CDC23, AGR2, HYOU1, SPNS2, EIF4B, FOSL2, PIBF1, METTL15, HCAR2, FRMD6, LANCL1, RCN2, ANKRD29, CASP1, DENND6A, SPAG9, SOCS6, GATA6, S100A4, FADS2, RDX, SLC39A11, CPNE4, THOC1, IER5, CHD3, ITPRID2, ITPR2, AQR, XRN1, TFPI, JUP, PRKAR2A, CNPY2, DLL4, FOXQ1, SUMO1, NOMO3, GCNT2, HPGD, PARP9, APMAP, PDE10A, SPRY2, MYO1B, MYO9A, SAP130, RNF43, PRR15, CNTNAP3, RNF213, UBE3B, ATP2B1, RAB3B, MGAM, INA, SYTL4, PTPRM, BTD, NAV3, COQ5, MUC5AC, AFAP1L2, PCLAF, RBM24, STRA6, CMTR1, TNFRSF10B, XIAP, PPM1H, MESD, ZNF624, CUEDC1, GMDS, SLC35A5, TENT5A, DAB2, CASC3, EGR1, PAN2, SEMA3F, BST1, BTG1, POLR1F, PALM2AKAP2, TNS3, TP53INP1, TNFRSF9, CTNNAL1, TM9SF1, FBXL20, HYCC1, PDGFRL, C5, USP37, RHCG, MICAL2, TMCC1, HERC1, MAGED1, PALLD, RRBP1, CNOT1, ATRAID, PAPSS2, PARP10, NIT2, DENND4C, TGFB2, ATL1, HLCS, ITFG1, ANAPC1, GPRC5B, MAGT1, ACTR3, TRIM5, NUP93, ALG8, ERLIN2, CLMP, SMN1, C6orf141, SRD5A3, XDH, SVEP1, MBOAT1, KCNN4, FBLN1, SEPTIN10, SOCS2, ANXA3, NFIX, TM9SF4, RHOB, CDKN1B, ABCC1, GLG1, METTL2B, MCU, FAP, IRS1, TMEM230, HFE, CYP4F2, DGKA, RALGAPA2, SPTSSB, PTGR2, ITGB1, IPO8, TSPAN31, LRRCC1, RBKS, GCA, CBLB, TGFBRAP1, DIS3L, ZNF609, BNIP3, DDX60L, LIFR, SLC35F6, GNL3L, CAMK1D, DPY19L4, ITIH2, TSPYL2, KCNMA1, SH2B3, RGPD6, SLC4A7, DNAAF11, MICU1, CNTN1, TRAM1, FSD1L, CYP1B1, ETFRF1, RUFY2, DROSHA, H4C8, BCAS3, EXOSC9, PXK, IVNS1ABP, VPS25, UBE2E2, FSTL1, RALB, DNAJC5B, FHL1, CP, ELK3, GDF15, CCDC77, GK, P3H2, FOXD4L1, IMPDH2, NUDT9, CRBN, CYP4F3, RHOBTB1, CCND3, ICE2, NBR1, ZFAND5, ABCB7, GFPT1, KIF24, TRAK2, LRRFIP1, KIRREL1, PDGFD, CCL20, PLXDC2, SLC9D1, RAB3D, FOXA1, ST8SIA4, INSL4, CEP41, CD83, CCNB2, LGSN, MAP2, LARGE1, TUBD1, CAP2, USP42, HGSNAT, OGFOD1, CAST, ALPG, SORT1, ARL13A, KIAA0319L, TNFAIP3, MXD1, BCKDHB, PPT1, IL6ST, ATP10A, GNG11, CPM, ZNF558, NUMA1, MARCHF6, GRB14, CBX5, BCL2A1, IL1R1, RDH10, TRIAP1, MAGI3, TNFRSF10D, RIMKLB, KIF3C, ERMP1, LUM, HECTD1, DPH6, SLC30A9, TMEM51, CCNA2, CEACAM5, PDE7B, CNTNAP3B, USP28, TOB1, UBA7, CAPRIN2, GOLM2, THSD4, G6PC3, TMEM268, TMBIM1, PDE3B, ZC3H15, RAD51B, NAV2, OLA1, TBX18, SLC16A7, SLC16A6, MTUS1, SIGMAR1, GANAB, CTH, DYNC2H1, WARS1, CDC7, RPS6KA5, TCTN1, SPATA18, KLHDC2, MAP1B, BSG, THSD7A, TGFBR2, ZNF462, TNFSF10, SEMA3A, CIRBP, CSRP1, DSC3, GFPT2, NPC1, ABHD17C, MLXIP, CTSC, PHF11, CDH2, TTC3, IRS2, EHD3, HSP90B1, PGRMC2, SCNN1A, PDHB, ETS1, IDE, LRP6, RHOU, CEP112, ID4, TSC22D1, NPR1, MAP2K6, PRICKLE2, CAMK2D, MYH15, FAM241A, TUBB2B, MIF4GD, STX8, VPS16, SCAP, PRKAG2, SH3GLB1, PPIP5K1, PLA2G4A, LRRN3, PPM1L, CALU, RRM2B, STS, CASP4, TFPI2, FMN1, MRPL33, SCEL, UNC5D, CASP7, PRKAR2B, IRAK2, PDLIM1, FILIP1, NRIP1, ID1, DOCK10, SOX4, CDCP1, RPN2, PIGS, GNE, IL17RB, HJURP, SLC4A4, DPY19L1, SERPINH1, FOXRED2, VCL, MED11, GASK1B, CCDC34, EDARADD, CTDSP2, NAGA, TCF4, SLC23A2, ALG6, AKR1B1, CXCL16, GPR39, HAUS6, HTRA1, ATRN, COL5A2, PDIA3, KLF6, TMEM106B, GLB1, CFHR1, RBMS1, PTGR1, AAAS, SRPRB, TINF2, CERT1, DGKD, POGLUT3, TRAPPC9, PDK1, PDE1A, ARRB2, FANCA, ABCD1, H2AC21, ITGBL1, SPP1, PHACTR4, LAMC2, FKTN, CACNG6, CLSTN1, HAS2, CDC42EP3, CADM1, NNMT, SOD2, CCNT2, LARP1B, PTPRD, TGFA, B3GNT2, SLC49A4, VPS37A, HP1BP3, LPGAT1, LHFPL2, STC2, INPP4B, UTP4, CDC50A, CYFIP2, CPT2, TMTC2, ELMO1, CLPB, NFKB2, CD24, TMEM205, TSPAN6, PARP8, RAP1GAP2, RSPRY1, ACVR1, NME8, POMT2, FAM13A, TIPARP, HEG1, NXN, PEG10, SKIC3, HEATR9, PRPF8, INVS, FAS, SLCO4A1, ABCA3, APAF1, BUB1, MCUB, ANKFY1, BMPR1B, DPYSL5, XRRA1, TRAPPC11, RNF149, VPS54, DYM, EIF2AK2, SARAF, UBASH3B, DNAJC12, SLC41A2, LETMD1, DENND5A, WNT7B, PAK1, FDXR, FST, PNMA2, SERPINI1, GRB10, CENPH, HMGN5, DENND1B, POGLUT2, VLDLR, SAMD4A, CCBE1, SRC, PHTF2, OSTC, BRI3BP, PSMA3, RBMS3, PLAAT3, SCP2, TOX3, NHERF2, ID3, TTLL4, RNF182, KLHL27, CFLAR, SMPD1, CYB561A3, PARP14, SFN, CAMK2N1, LMAN1, GNB4, APOC1, NRP2, KNL1, VIT, ABCA5, ANG, SEMA3D, RRM1, STT3A, CCDC93, HACD2, EPHA5, TC2N, HDAC9, UNC13A, IGFBP6, TPP1, MOB3A, MAOA, FAM234A, NDRG1, RSPO3, BCL2L1, PIGT, ARHGEF28, PSAP, EAPP, NPAS2, S100A11, ASB4, FNIP1, SLC71A1, UNC13B, ROCK2, DDX60, IQGAP2, NBEAL1, TANK, XKRX, MMD, EXT2, RNF141, PBK, ALDH7A1, TNFSF13B, HABP2, PLD1, PSAT1, RASSF5, PADI2, APIP, SIDT2, NR2F1, TCIM, PDE4D, ARL6IP5, GLT8D1, DUSP5, CPD, COPG2, CLIP1, AQP3, GPD2, TBCK, TNIP1, SH3BGRL, SPRY1, HSD17B4, SLC44A2, NEK7, KLF10, DET1, LRRC37A2, SLFN5, CD44, BMP4, FOSL1, FGG, CSTF2, FJX1, PLEKHA3, NRP1, NFAT5, RHOBTB3, DCAF10, DHRS7B, TIGAR, WIPI1, LHX9, CUX1, TSPAN7, PXDN, SLC7A6, ZNF551, SUCNR1, NRG1, CALCRL, MRPS27, PDE8B, POLI, ODC1, APOOL, FN1, ETV1, LARS1, SLITRK5, PSIP1, STARD7, MTHFD2, ALPP, RAD52, SDC4, HDAC8, TNFSF15, USP6NL, CCN1, CSNK2A2, LNPEP, ZNF711, EPB41L4A, SPC24, FANCM, WASHC4, HMGN2, SMARCA1, BRCA1, IRAK4, RIMS2, MOB1A, CREG1, PKP2, ALCAM, ZNF114, LIMS1, ITGB5, NMT2, IRF2, OSGIN2, LGALS9, MARCHF4, ABCB1, SYTL2, GORASP2, SUCLG2, KIRREL3, AXIN2, NOP58, NIP7, VPS35L, TAF12, POC1B, PDE1C, VWA8, CFH, DARS1, MALL, CCDC148, SMOC1, KITLG, TMEM144, JUN, SBF2, ZNF280D, PTPRG, BCAR3, KCNJ2, HTR1D, PPP3CB, MFSD6, RALGAPA1, REV3L, LRRFIP2, FAM149B1, ITGA2, NUCB2, EDN2, UGCG, ATP8B1, SVIL, PIGU, DDX18, CHL1, INTS14, C4BPA, MID2, KRT81, TARBP1, IDI1, TNFAIP6, WWP1, ARRB1, NMD3, ACACA, BRWD3, PRR11, NET1, EPC2, ERGIC2, HEXA, GADD45A, SYT1, TMEM185B, ANKRD50, HIF1A, CPLX2, TOR1B, NUP210, CKAP2L, NOVA1, PRIM1, GFRA1, EHD1, GLS, BMP6, TBC1D5, ELOVL6, KRT18, EMP3, IL7R, SLC6A6, CPT1A, BZW1, CYP4F12, APPL2, DENND5B, TMEM231, GPRC5A, PLEKHA5, ANXA1, ZNF350, TNFRSF21, ICAM1, CAPS2, MMUT, FMNL2, ATP6AP1, DHCR24, RAB42, ERMARD, TJP2, RNF130, SLCO4C1, PTPRJ, CTRL, COPG1, ATG16L1, NBEA, TMEM209, PRTFDC1, CTSD, LMNB1, TP53, TMED10, USP53, CRIM1, SOX9, DNAJC3, HCAR3, ABL2, STOM, MGAT5, PEX1, TAF9B, ATP1B1, SMURF2, CDKN1A, FHOD3, P2RX4, METTL2A, TADA2A, FANCI, TNFRSF12A, HMMR, IDH2, CDNF, ZNF107, GLI2, STEEP1, SEL1L3, GDPD1, LIPH, COQ2, MAN1A2, SLC35D2, PAM, ACTA2, PADI3, ADAM23, CLDN2, FRMD3, CDH1, RAB8B, ATRNL1, NRCAM, LTBP1, SESN2, ATP7A, PLEKHH2, ALDH6A1, PHLPP2, GUSB, TRIM6, GOLIM4, FNDC3B, PIGO, VPS35, ZNF197, NREP, NFKBIE, ZFP30, B2M, EDN1, MYO5C, MPDZ, KCNT2, H4C4, NCSTN, PLCH1, STEAP1B, SLC4A11, CASTOR2, MOB4, CXCR4, MLEC, PLA2G4C, TXNDC16, PPP3R1, HOXB9, FRMD4A, NUBPL, IFNL1, NTS, B4GALT5, HTATIP2, FGB, TMSB4X, TRIML2, ACVR2A, PRKCH, MMAA, TRAF1, LRRC37A, IL22RA1, STC1, PRKCA, TMBIM4, GTF2IRD2, PRKAG1, ATF2, AADAC, NINJ1, STT3B, PLK2, TBC1D9, MDM2, CCL5, GPX2, METTL3, EMB, TGM2, HNF4G, BMP7, TCTN2, NCAPH, MAP3K20, CXCL1, RASEF, EFHB, SPOCK1, MMP7, IGFBP7, AGAP1, CEMIP2, IFITM3, H1-0, CLEC2D, H6PD, HLTF, RPS6KA6, NFATC2, MYO18A, SERPINE1, RIOK3, KRT8, SLC35F5, NCF2, GPCPD1, EIF5B, ABCC4, ETFDH, DPYSL3
Column: table_1.xlsx-de_KO3V_vs_A549V_n_1622-Gene_Symbol
Caption: Click here for additional data file

Genes (690): PPM1L, METTL8, RIMKLB, SSBP2, CCDC198, SOX2, CD24, CSTF2, PLXDC2, BAMBI, AJUBA, PRTFDC1, FNDC3B, NFATC2, BMAL2, TNFAIP6, EGFR, HDAC9, GNB4, LPGAT1, ELK3, CITED4, ANTXR1, MARK1, EDA2R, PLXND1, EPHB2, ADD2, OCLN, ATF6, FA2H, THSD4, BMP4, TMBIM1, AKR1B1, COQ10B, MAGI3, CDH6, GPR37, TBX18, DOCK10, TGFBRAP1, CRY1, GFPT1, TRIP12, CDKN1B, NUMA1, WNT7B, TMED10, DKK1, SYNE1, OTUB2, ITIH2, ENTPD5, TM4SF19, PSAT1, ZNF114, FGB, ZNF711, MGLL, SOAT1, XBP1, CPD, TM4SF20, NUP93, ST8SIA4, TCF4, EPB41L4B, ATF2, TAOK3, ERMP1, RAB3D, CAMK2N1, SEMA3A, UBASH3B, IL6ST, GASK1B, TBCK, KRT18, RRAS2, SORT1, GPR141, KCNT2, FEZ2, SFN, SLC35A5, SMOC1, BMP2K, STARD7, FOSL2, CLTRN, EHF, RNF182, TCIM, ATL1, TUBB2B, MAOA, ZBED2, SH3BGRL, ANXA3, PLXNA2, CYP1B1, RPN2, ITPRID2, ARHGEF28, ABCC2, DDOST, EMP1, BMP6, DDB2, NMT2, ANG, BTG2, PTGR1, CTTNBP2, CEMIP2, DPYSL3, TANC1, KIF3C, SOX4, ADAM10, PRKCA, AHNAK2, MAN1B1, CLU, UGCG, USP53, NBEAL1, SMN1, ADK, SLFN13, NXN, PSMD14, AADAC, FN1, DARS1, INSL4, DENND5B, MYH15, GLI2, SPTBN1, FSTL1, LHX9, LACTB, ANAPC1, FXYD5, APOH, NR5A2, ZC3H15, ANTXR2, KIRREL1, LUM, SLC6A6, ARPC2, FRMD6, GSPT1, MOB1A, SIDT2, SERPINI1, ZNF608, CNTN1, PAQR5, AMD1, NEK9, ALPK1, TTC6, AK5, CXCL5, NRP2, UGGT2, EAPP, FDXR, LRRC8D, NEDD4, SLCO4A1, DUSP16, CMIP, HGSNAT, TFPI, ROCK2, ERN1, ADAMTS9, PLEKHA2, PDE1C, RASEF, TP53, ANKRD27, BMPER, CNOT1, SLC12A2, FGG, MYO1B, CDH2, ARHGAP12, JUP, SERPINB8, UGT1A1, RIF1, GPX2, CDR2, IQGAP2, KCNMA1, RBMS3, NTS, GCC2, MYBL1, MTHFD2, MTUS1, RPS6KA5, VLDLR, EFHB, PRICKLE2, KDM3A, DDX18, ZNF462, CCN1, CHRNA7, CTNNAL1, EEIG1, RASSF9, MKLN1, NIP7, LAMA3, ATRNL1, ACTR3, RTTN, DUSP1, HABP2, COTL1, ELOVL7, INPP4B, IFITM2, GFPT2, RIMS2, KITLG, FMN1, TTC17, DCP1B, BZW1, SULF2, POLH, PLA2G4A, SOCS2, TPM1, TMEM87B, PKP4, PLCXD3, ROBO1, TSPAN7, TOX, NPC1, GPCPD1, ARHGAP29, DPY19L4, SPTSSB, NCSTN, SUMO1, CTSC, TBC1D2, TM9SF1, ITGB4, SUCNR1, GCA, HMGN5, NCAPH, VPS54, TOX3, SOCS6, CORO1C, MYO1D, IFITM1, UTP4, HTR1D, TGFA, VPS35, CHL1, NCOA1, ATRN, SLC27A2, CCNG1, DAB2, PTPN14, IRS2, RBM24, HERC5, IBTK, NFKB2, PDK1, CYLD, LRRCC1, SLC9A2, SPTSSA, MDM2, HPGD, GATA6, NDUFB3, HLA-DMB, RAP1GAP2, PLD5, RRS1, CNTNAP3B, DENND4C, GRB10, GORASP2, FBN2, NEIL3, ABCG2, MUC5B, ID3, RNF43, EMB, PLCG2, ABHD17C, PAN2, ID4, RNF149, SCEL, BTG1, MARCHF7, TMTC2, NNMT, P3H1, CEACAM6, NET1, GAREM1, BDNF, SOX9, IPO8, SYT1, FGL1, CAB39, STRA6, MOSPD1, ITGA3, ARL4C, GLS, SH3BP4, PLCH1, HAS2, ARRB1, FLRT3, RIN2, KLF6, PDE3A, NUAK2, ZFP36L1, HS6ST2, PCDH9, TGFBR2, TMEM205, COCH, MFSD6, CNKSR2, TPM4, LIN7A, SVIL, KSR1, GCNT2, PLK2, MANSC1, DNAI3, EPB41L2, FAM13A, CFHR1, ZNF551, RDX, SPP1, HIF1A, RSPO3, CALCRL, AGR2, NR2F1, LARGE1, AGPS, ACTA2, FMNL2, SLC39A8, CSGALNACT1, SLC22A3, SNTB1, ARHGAP18, KIAA1549L, UBE2E2, IFITM3, NRXN3, RALB, STS, MLPH, EPHA5, TMEM144, STC2, TLK1, GTF2I, MARCKS, CASTOR2, NOVA1, TNFRSF12A, BAX, LRRK2, NRCAM, AMOTL1, CD44, USB1, LRRFIP2, ADGRL1, UNC13A, INA, VCAN, SPNS2, BMPR1B, ID1, SMIM14, CYB5A, FAS, PRKAG2, HACD2, SRC, PTPRJ, FSCN1, MCU, TSC22D1, RBKS, CCPG1, SERPINE2, CHRFAM7A, PLAU, MBNL1, FHOD3, GALC, LPCAT1, RPE, NOX1, MITF, STK39, HAUS6, BCL2L1, CUL3, NRG1, PPME1, POF1B, MEIS2, ARRDC3, DGKA, EFR3B, CASP4, ELMO1, NUCB2, CSNK2A2, SEL1L, NEK6, GPRC5B, CA8, ABCB1, LRP6, SERINC5, PRR15, PRKAR2B, TGFB2, COL4A2, SRPX2, RHOBTB3, PLEKHH2, TTLL4, DPY19L1, TNFRSF10D, LAMC2, RRM2B, MMP7, NOSTRIN, SCN9A, HTATIP2, CDH1, SRPX, ETV1, NME8, STK26, SLC35F5, TCTN1, PEG10, STC1, SYCP2, STEAP1, CDCP1, ENPP1, ANKRD29, PDE4D, ENTPD4, TIPARP, GFRA1, DSC3, PDE8B, FHL1, FOXA1, HEXA, SVEP1, MCTP1, CPS1, CA5B, IFIH1, PAM, COL5A2, EIF5B, CCBE1, SLITRK5, HNF4G, CPNE4, BMP7, DCLK2, FBXL20, MUC5AC, CAP2, CADM1, TMCC1, AHR, EMP3, GPRIN3, PALLD, P3H2, KLF10, C12orf75, DEPTOR, BMP5, CPM, CCDC88A, GALNT7, FMN2, RHOB, GUCY1A2, SLC35F6, PPM1H, PDE4B, LANCL1, SLPI, AQP3, SLITRK6, TMEM106B, PLD1, FRMD4A, STT3B, CAST, NRIP1, ATP1B1, KIF18A, RABL3, SERPINE1, LNPEP, CCNT2, ALPG, TRIML2, COPS8, LHFPL6, VIT, JADE1, GDF15, IGSF10, PNMA2, CCND3, RAB3B, MAP2, PDE8A, N4BP1, LRRFIP1, KCNJ2, GPD2, COL4A1, FGA, STEAP3, TIGAR, GABRE, CP, AHNAK, CD38, B4GALT5, DCDC2, WDR43, PTPN13, SIRT1, TSPAN13, SKIL, ZNF319, IGFBP7, NIBAN1, IL15, EFEMP1, SEPTIN10, SYTL4, PTGS2, CFH, CYP4F2, TNFRSF10B, HEATR5A, PPM1D, SESN2, HYCC1, WIPI1, PLSCR4, SLC7A6, PDE3B, MAP1B, HGF, NRP1, ANKH, CYP4F12, PADI3, SPATA18, TMSB4X, CFLAR, AEN, VTN, C4BPA, RHOBTB1, TC2N, ETFDH, DNAJC12, APBB1IP, LIMS1, GADD45A, CYFIP2, OLA1, STAMBPL1, CYP4F3, RGPD6, HJURP, KRT8, ZNF197, ITGBL1, RBMS1, PTPRD, KIRREL3, RDH10, CELF2, ALPP, MYO5C, RPS27L, CEMIP, MAP4K4, FILIP1, PHTF2, STEAP1B, SLC7A2, RAB8B, TENT5A, CCDC93, BUB1, DPYSL5, SESN1, ADAM23, DOCK4, ITSN2, EFHD2, ATP2B1, TRIM6, IDH1, CACNA2D1, GANAB, MICAL2, NAV3, PROS1, SLC23A2, TFPI2, ZNF675, LGR4, CDKN1A, CLEC2D, SLC20A1, HSD17B11, CNTNAP3, EPB41L4A, TMEM230, FKBP10, BRWD3, S100A3, SERPINH1, POC1B, HSP90B1, AGAP1, STEAP2, FBLN1, CUX1, MGAM, GJA1, LGSN, MEST, F2RL2, UNC5D, MMD, PDLIM5, EMC1, CWC22, ZNF280D
Column: table_3.xlsx-overlap-MM_VV_n_720-Gene_Symbol
Caption: Click here for additional data file

Paper: PMC5990591 (part 2 of 2)
